Paper: PMC11164486
Gene lists read by software from the paper's tables and supplementary files (Rummagene). Names were converted to human gene symbols, whatever the organism studied; row order is not kept.

Column: aging-16-205838-s004.pdf-0-Gene
Genes (12): ANLN, C1QTNF6, CD163, CD274, CD80, CD86, ECT2, GAPDH, KRT8, LDHA, MRC1, SLC2A1
